Paper: PMC4023701
Source: Rummagene, which extracts columns of genes from supplementary tables. Genes are given as human symbols even where the study used another organism, and not in the table's order.

Column: 1476-4598-13-46.nxml--Gene_symbol
Caption: A curated analysis of the network revealed 84 crosstalk interactions (Table **2**)  Afferent and efferent pairs in the crosstalk networkGene symbolITGA1Cell migration/axon guidanceCell migration/angiogenesisFGFR4SDC3MMP14NEDD4MMECD81LRP8SELEITGA9CD82CXCR4IGDCC4DARCCALD1LDLRROR2SDC2Angiogenesis/cell adhesion/wound healingInmunoglobulinAntigen processing and presentation, lipid storage, cell adhesionCell adhesion, signal transductionCNTN1ITGA5Integrin-mediated signaling pathway, cell adhesionAGTR1Immune responseTACR2Blood vessel maturationNRP2CD93DDR2Macrophage activation, cell-cell adhesionCD36EPHA3CTSGTGFBR3LIFRFGFR1
Genes (60): KLF7, NR4A1, MEIS2, GLI3, PRDM8, HOXB13, ZBTB20, EGR2, JUN, PHOX2B, ZBTB16, JUNB, SOX18, NKX2-3, EBF1, ERG, KLF2, TSHZ3, MEOX2, NR1H4, CREB5, NFIC, ZFPM2, TSC22D3, MAFB, NR2F2, ZEB1, AFF3, FOXC1, GLIS2, NR4A3, HOXB6, TSHZ2, HLF, MEIS1, TCF4, EGR1, PITX2, PRDM6, PRRX1, EGR3, HEY2, NR4A2, FOSB, IFI16, BCL6, ZEB2, FOXF1, BNC2, OSR2, THRB, ZNF532, FOS, JAZF1, ATF3, PBX3, NEUROD1, ZNF423, CAMTA1, HAND2

Column: 1476-4598-13-46.nxml--AFFERENT_PATHWAYS
Genes (59): PLA1A, COL6A3, C4A, CFH, CXCL8, PPBP, SPOCK1, TAC1, COL1A1, EFNA3, SPP1, CCN1, ISG15, C3, VEGFA, APOC2, CCL2, SLIT2, HBEGF, CLU, MMP9, SFRP2, SLIT3, MMP3, INHBA, PTN, COL3A1, PGF, SERPING1, COL1A2, COL4A1, COL4A2, SEMA3F, PCSK9, WNT5A, MIF, FN1, CXCL12, PF4, FGF7, TNC, CFB, LAMA4, VIP, SPARC, ADAM12, CFD, RELN, AGT, ELN, VEGFD, CXCL5, TIMP2, COL6A1, LIF, REG3A, ANOS1, COL18A1, MYOC

Column: 1476-4598-13-46.nxml--Unnamed_2
Genes (31): IGDCC4, CD81, NRP2, SELE, CD36, CNTN1, EPHA3, ROR2, SDC3, FGFR4, LRP8, MMP14, CTSG, LIFR, LDLR, DDR2, ITGA5, CD82, SDC2, CXCR4, CD93, ITGA1, ITGA9, CALD1, ACKR1, FGFR1, TACR2, AGTR1, TGFBR3, NEDD4, MME

Column: 1476-4598-13-46-S5.xls-validation-Gene_Symbol
Caption: As a result, 60% of the genes were validated at FDR 1%. At FDR **5**  Additional file 5: Table S4Gene expression levels of the 895 DEG between adjacent and mucosa samples, in independent public datasets GSE38713 and GSE23878. Only 825 out of 895 genes were found in the validation serie microarray  Click here for file
Genes (816): TACC1, GPM6B, CH25H, FIBIN, COL6A3, SLIT3, CRISPLD2, RBMS1, OLFM1, LARP6, RIMKLB, RECK, EFHD1, TAMALIN, TLL1, SASH1, FGFR2, PCDHGA3, MRC2, RASSF8, RERGL, SERPINE2, TEK, ID4, LAYN, PALLD, NCAM1, FOXF1, ARHGEF10, JCHAIN, PHLDA1, RAB6B, MORN5, WDR35, CD109, THRB, FRAS1, RSPO3, ZBTB16, DHX58, ARHGEF3, SEMA3G, FERMT2, TNXB, JAZF1, RBPMS, C1QTNF3, PLAT, USP13, ETNK1, LYPLA1, PIRT, GPM6A, STON1, HAND2, ECSCR, SLC38A4, KLHL5, ZFP36, VIP, PPP1R12B, HERC5, MTURN, TUBA1A, CALU, KCTD12, RTN4, SGCD, ABI2, GSTM3, NXN, ATF3, MYOCD, IFI16, KLK1, CYP2C18, PTGS2, DNAJB5, SUPT20H, C1R, KCNMB1, PPL, HOXB13, NR4A2, PXDN, REG4, MCAM, SFXN1, NLN, FBN1, ARHGAP23, SNAP25, TGM2, S100A8, SPINK4, CTSG, CTSK, SORBS2, TCEAL7, TMEM47, ADARB1, SELENOM, CLDN5, MPDZ, ITLN1, PCDHGC3, RBM24, EFEMP2, GMFB, TFPI, PRPF38B, NNMT, B3GALNT1, CCL2, EBF1, MS4A8, ZEB2, CHN1, SSPN, NLGN4X, PCP4, PTX3, ATP5MK, LY96, TUBG2, SLC23A3, GLIS2, MMRN2, OLFML3, TUBB2B, SOD3, PTGIS, MUC12, OAS2, COL14A1, REG1A, REEP1, CILP, NFIC, SLITRK3, OLFML2B, ENAH, GDPD1, RSPO2, PCDHAC1, CCDC50, FRMD6, RBMS3, TRIB2, LIMS2, OLFM4, PBLD, PTPRR, SAMD4A, MUC4, PLP1, GEM, ANO6, SERPING1, RUFY2, TGFB1I1, MAP1B, ADAMTS4, MESP1, APOBEC1, ATP1A2, TSPYL5, AHI1, PTBP2, ERG, FEZ1, ABCA9, BAG2, PAMR1, KCNH2, NR2F2, PCDHGA8, ALDOB, MAFB, CLDN11, FLNC, COL18A1, DCLK1, JUN, CFL2, LRCH2, ZNF532, ADGRL4, B3GNT7, NDRG1, SLC51A, TMOD2, NIPSNAP3A, HELZ2, FGD5, CFH, ADIPOQ, MEOX2, PODN, OAS3, CYBRD1, ABCC9, PITX2, FMO2, THY1, ARHGEF26, CP, ADGRL2, GAL, FHL1, LDLR, BNC2, NEUROD1, PTGDS, S1PR1, WFDC1, AKR1C1, PTPRS, HBB, LDB2, SOCS3, IGFBP5, ITGA5, RAB31, MAD2L1, HSD3B2, PLPP3, DTNA, CD248, CCN2, CLC, SYNPO2, PDGFRA, IFI6, TPST1, NBEA, EFS, TNS1, COL8A1, UGT2A3, PER1, POPDC2, PCDH9, HTRA3, VGLL3, RAB23, PDZRN4, SH3BP5, NRXN3, TAC1, DACT3, CAV1, NIBAN1, SHISA3, NEGR1, TRA2B, DEFA5, WASF3, ANKRD36, GPR160, CCN1, MAP2, NEFL, CPXM2, RGS2, SLIT2, NES, CAMTA1, CDH5, INHBB, TRIB1, NETO2, ROBO4, OR51E2, FAM20C, ARHGEF25, COL1A2, NTM, ADAMDEC1, ANK2, SHANK3, SLC43A3, SCRG1, COL4A1, PLIN1, RUFY3, MX1, LDB3, HERC6, CELA3A, CD36, LAMA4, FAM162B, MRAS, PDZD2, CHRNA3, LYVE1, PNMA8A, SYT1, HEPACAM2, HBEGF, PRAC1, ST6GAL2, RERG, PRDM6, LAMA2, GATA2, NAP1L3, EMCN, ZCCHC24, CD93, CAVIN1, MN1, PCDHA2, MSN, RGMA, THBS4, MYH11, ELN, TSPAN2, APOLD1, CCL21, DES, MEIS1, ACTA2, HAS2, RAI2, MAP1A, GREM2, SPOCK1, CCDC69, SFRP2, DUOX2, STX2, SLC4A10, ROR2, PDZRN3, LDOC1, GREM1, MMRN1, CSRNP1, PPFIBP1, CADM1, GPC6, VEGFC, CXCL13, DEFB1, MX2, IFI44L, MXRA5, HSPB7, RGS1, PCDHA3, DNAAF9, BCHE, CXCL1, LRRN4CL, CXCL2, COL12A1, ABI3BP, STAB1, MLLT11, HOXB6, RBPMS2, PRELP, TMEFF2, TLN1, ITGA9, GJC1, THBS1, INMT, TSPAN18, ZNF423, HSPG2, CLCA1, LRRC17, NSG2, IL17RD, SYT11, LAMB2, PCDHGA9, HMMR, POPDC3, MFAP4, ISLR, SEMA3A, ANPEP, CLEC14A, HLF, MYADM, SOX18, PRICKLE2, CDKN1C, COL6A2, GAS1, BEX1, DCN, BICC1, MAP3K20, NR4A1, TMEM100, AHNAK2, SLC12A4, MXRA7, LTBP1, SULF1, PHLDB2, TIMP2, MYL9, EVI2A, SCG2, PCDHGB5, ZBTB20, NRXN1, NEXN, PLN, LRRC32, G0S2, KCNN3, FGF13, CXCL12, SOCS1, IGDCC4, TNFAIP2, HPGD, SPTBN1, COL5A1, CXCL8, IGK, LIFR, NAV1, KRT24, PCDHGC5, PGM5, SERPINA3, STEAP4, CLIP3, ELAVL4, EGR3, CYYR1, FNDC1, GLDN, OLFML2A, MAB21L2, ADAMTSL3, NRN1, NPTX1, S1PR3, CHRM3, CCL13, TSPAN4, BCAT1, FKBP10, CLU, PMP22, ADH1B, ZFPM2, PBX3, CEBPD, MMP2, TMEM255A, AGT, TIMP1, GUCY1B1, GPR34, TUBB3, BHLHE22, THBS2, ITGA7, C11orf96, KLF2, FGFR1, IFI44, IL33, CASQ2, RCAN2, TENT5B, ADAMTS5, ASPN, CDH19, TCF4, FHL5, GUCY1A1, IFIT3, VCL, FRY, AFF3, C3, MYLK, TRPC1, ADGRA2, XCL1, APCDD1, SPP1, NAP1L5, LOC728392, JAM2, RHOJ, SORBS1, CRYAB, THBD, TMEM158, LEPR, SPINK2, SFRP1, PCDHA9, FILIP1, ACTG2, RAMP1, SMTN, PANK3, TCIM, VIM, RGS5, KIAA0408, PCDHA5, KCNAB1, IGFBP2, PDE2A, AEBP1, PRRX1, CACHD1, SDC2, CYS1, COL15A1, PTGS1, PLEKHO1, CCDC80, HTRA1, GAP43, MGP, EGR2, HEG1, TRHDE, C1QTNF7, COL1A1, GAS7, NFASC, COL6A1, FAM3B, TAGLN, MEDAG, TGFBR3, CADM3, NT5DC3, NR1H4, GFRA1, BMAL1, CSRP2, IRAG1, FILIP1L, GYPC, PCSK5, PDE1A, PCDHA6, CLIP4, RTN1, LAMP3, CNN1, FXYD6, HINT1, DUSP6, PRDM8, ATP2B4, PRPH, IGFBP6, L1CAM, LRRFIP1, CALD1, HSPB8, CXCL11, HEY2, SPAG9, CFD, NRP2, XAF1, TACR2, PCOLCE2, RHOQ, CAVIN2, SLC2A3, ECRG4, PHOX2B, CCDC3, PTN, BMERB1, EML1, WWTR1, MYH10, CDO1, MAP4, AGTR1, FBLN5, IFIT1, CAV2, DDR2, PCDHGC4, ST3GAL4, SLC25A24, CNRIP1, EDNRA, SRP19, LMOD1, CDH13, SERPINF1, RHOB, SCGN, NTN3, GALNT15, EREG, RUNX1T1, NLRP1, AKAP12, ADGRD1, C7, MAFF, LRRC31, LSAMP, PCDH7, ANGPTL2, TUBB6, KLF7, NUMBL, LGI1, VCAN, NUAK1, ANGPTL1, AREG, TNC, PCDHA10, SRPX, ARHGAP6, VWF, CCNG2, MAMDC2, GPX3, NID1, RASL12, TCEAL3, TWIST2, GSTT1, MYOC, PI15, DNAI4, ABHD5, TRIM22, AOC3, EHD2, PRAP1, CAP2, SERPINA1, TMEM200A, PHF20L1, DNAJC6, LPL, PCDHGB6, RELN, NKX2-3, TNS2, SGK1, LMO3, SCNN1G, L1TD1, NDRG4, PTPRM, PCDHGA4, EIF4A2, ACKR3, UCHL1, FN1, CDH2, CREB5, PI16, RSRP1, AMIGO2, CCL20, TRNP1, EGR1, DBN1, LHFPL6, TIMP3, SLC8A1, ANKRD36B, MB, THSD7A, HAPLN1, PRIMA1, ITPR1, FAM13C, S100B, ZEB1, DUSP1, AKT3, BCL6, LIMCH1, PPP1R1A, PENK, SMPX, OGN, DPYSL3, MFAP5, STC1, MEP1B, FBLN1, PCDHGB7, CAVIN3, SOBP, KIF26A, FBLN2, TSC22D3, MEIS2, S100A4, PALMD, PDE4B, USP18, SPARCL1, RSAD2, C16orf89, DENND5A, SLC37A2, PCDHGA1, ACKR1, FZD7, PI3, ECM2, C1S, NR4A3, PRICKLE1, TPM2, PECAM1, PEG3, ITIH5, GLI3, CYP2B6, ADGRF5, KATNAL1, GSTA1, CHRDL1, COX7A1, ADAMTS1, MASP1, GBA3, OMD, AQP1, TSHZ2, GHR, SYNM, DLC1, CELA3B, DNER, NCS1, IGFBP3, PDLIM4, PDLIM3, FLNA, DPT, CYP1B1, DEFA6, CXCR4, CNTN1, CCN5, SIK1, PLCB1, EPHA3, GJA1, TCEAL2, MSRB3, FXYD1, SLC16A1, SLC7A2, EMILIN1, GRAMD1C, SLC3A1, DIXDC1, QKI, ECM1, FAT4, CALB2, APOD, FOSB, DIP2C, LAMC1, FOXC1, INSL5, PRKAA2, IRS1, FABP4, JUNB, TMTC1, TDP2, FGF7, AIF1L, GPRASP1, ARHGAP29, BHLHE41, KANK2, IGSF10, SERPINE1, MRGPRF, FSTL1, TSHZ3, FZD4, PCDHAC2, SMARCA1, EFEMP1, AMOTL1, PRNP, ARMCX1, OSR2, SAMD9L, ISG15, JAM3, FOS, PCDHGA10, PDGFRB, DDX3Y

Column: 1476-4598-13-46-S1.xls-Tumor-like_UP-PNMAL1
Caption: (DEG) between them. A total of 895 genes were differentially expressed at FDR < **1**  Additional file 1: Table S1List of DEG between adjacent and healthy mucosa  Click here for file
Genes (316): FRY, WWTR1, PDZD2, PCDHGB3, MYADM, PALM2AKAP2, CACHD1, SOX18, TIMP2, PCDHGA2, PXDN, LPL, C1R, PCDHGB1, GUCY1B1, CCDC3, INMT, VGLL3, JUNB, PCDHA8, DUSP6, SRP19, PHLDB2, BHLHE22, USP13, QKI, ST6GAL2, PCDHGA3, CCL20, PCDHGB4, ITGA5, NUAK1, OLFML2A, BICC1, MCAM, NNMT, COL6A1, FOS, ZCCHC24, MORN5, HBEGF, MXRA5, IGDCC4, GREM1, TUBG2, SOBP, TPST1, C4B, PCDHGA7, SDC2, EHD2, PCDHGA4, PCDHGA9, GAS1, HEY2, PRRX1, EFEMP2, TMEM200A, ZFP36, FOSB, IL17RD, DENND5A, ECM1, CDH13, ISLR, RHOB, PCDHA9, CTSK, CD248, HSPG2, THBS4, TGFB1I1, IGFBP5, NUMBL, PDZRN3, G0S2, VWF, WASF3, FSTL1, NR4A1, MN1, ID4, DDX3Y, MRAS, PCDHGC4, MSN, RGS5, IL33, ARHGEF3, PCDHA11, CAV2, FBN1, LHFPL6, PDLIM4, PCDHGA11, PCDHAC1, BCAT1, PRAC1, SLC2A3, HEG1, FRMD6, PECAM1, PCDHGA12, LTBP1, PCDHGA10, TACR2, PRNP, RAB34, LRRC32, FLNA, PHF20L1, SLC43A3, NTM, DPYSL3, TIMP3, S100A8, PLEKHO1, SCHIP1, PTBP2, ZEB1, CCN1, TSPAN4, SMPX, ROR2, FGD5, PCDHGC3, ADARB1, SERPING1, BAG2, LAMB2, GUCY1A1, NID1, PCDHGA5, TRA2B, TSPAN18, HTRA3, HELZ2, INS-IGF2, POPDC2, GJA1, COL6A2, HAS2, TLN1, APOLD1, ANGPTL2, RAB31, PCDHA1, PALLD, PCDHA6, TPM2, FERMT2, ARHGEF10, EGR1, CREB5, EMILIN1, ELN, NRP2, PCDHGB7, C11orf96, STON1, ADGRF5, PI3, SMARCA1, PCP4, TCF4, CALD1, ACKR3, LIMCH1, GLIS2, ABCC9, ACTA2, ARHGAP6, CDH2, SOD3, PCDHGB6, S100A4, CRISPLD2, PCDHGA1, REEP1, BCL6, CD109, ERG, CD93, IGFBP3, PTGS2, SPTBN1, MMP2, ROBO4, PCDHA10, ADGRA2, CDKN1C, RASSF8, PCDHGA8, ARHGEF26, CXCR4, MYH10, GEM, C4A, NR4A3, FN1, SHANK3, IRS1, FAM20C, SAA2, IQCJ-SCHIP1, FIBIN, CCL2, IFI6, HTRA1, MAFB, PENK, C1S, FILIP1L, PCDHA2, TAGLN, SPOCK1, EGR2, SOCS1, MTURN, AEBP1, PCDHA3, TRIM22, SLC2A14, TUBB6, CH25H, PCDHGB5, DLC1, RAMP1, SGCD, TACC1, ASPN, PCDHA7, MAFF, CSRP2, B3GALNT1, ADAMTS5, CAVIN1, PCDHA13, SMTN, NRN1, LAYN, TUBA1A, PCDHGC5, LSAMP, ADGRL4, NR4A2, PPFIBP1, SELENOM, TSPAN2, CHRM3, GAL, NXN, SLC8A1, TRNP1, SAMD4A, PCDHGB2, ITGA9, SERPINF1, OAS3, RBMS1, TRIB2, CCN2, PCDHGA6, THBD, PPL, KCNH2, TNFAIP2, SIK1, PCDHA4, EGR3, PCDHA5, MLLT11, KATNAL1, WFDC1, RGS1, PCDHA12, TNC, CDH5, CES1, PCDHAC2, CAVIN3, TRIB1, MRC2, LARP6, JUN, DNAJC6, TSHZ2, SAA1, LAMA4, SEMA3A, VIM, SYT1, NRXN3, OAS2, MAP1A, MXRA7, AHNAK2, VEGFC, DIP2C, SORBS2, NT5DC3, S1PR3, FAT4, PBX3, LAMC1, C3, FZD7, LDLR, ARHGAP29, IFI16, DBN1, IFI44, PDE4B, DUOX2, IGF2, FOXC1

Column: 1476-4598-13-46-S1.xls-Trend_UP-AREG
Caption: (DEG) between them. A total of 895 genes were differentially expressed at FDR < **1**  Additional file 1: Table S1List of DEG between adjacent and healthy mucosa  Click here for file
Genes (63): COL12A1, PDGFRB, CAMTA1, ZNF532, COL15A1, AMIGO2, COL18A1, CXCL11, ENAH, COL6A3, OLFML2B, FNDC1, COL1A1, VCAN, FKBP10, AGT, THY1, MAP3K20, SULF1, CXCL8, THBS2, INHBB, SPON2, SPARC, EREG, EDNRA, NCS1, SLC12A4, CHN1, KLHL5, STX2, SPP1, COL4A1, SERPINE1, TGM2, PHLDA1, SERPINE2, APCDD1, CXCL2, TUBB3, PLCB1, MTCL1, CXCL1, COL5A1, ARHGAP23, RAB23, COL8A1, ADAMTS4, WDR35, COL1A2, STC1, RBPMS, LAMP3, ANO6, RHOQ, TMEM158, CALU, NES, GJC1, ABI2, SOCS3, TIMP1, KLF7

Column: 1476-4598-13-46-S1.xls-Adjacent-specific_UP-HBB
Caption: (DEG) between them. A total of 895 genes were differentially expressed at FDR < **1**  Additional file 1: Table S1List of DEG between adjacent and healthy mucosa  Click here for file
Genes (394): CYBRD1, MUC4, NSG2, KANK2, VCL, LDOC1, MYLK, FAM107A, DNAJB5, SH3BP5, CRYAB, NDRG4, AQP1, CAV1, DUSP1, GPM6B, PRDM8, NLRP1, OR51E2, TFPI, NPR3, MEOX2, GREM2, FXYD1, TMEM255A, ANGPTL1, MYH11, FOXF1, CFL2, TCIM, ARMCX1, PCSK5, GPC6, CLEC14A, TRPC1, TWIST2, TNXB, CAP2, TSHZ3, MEDAG, TUBB2B, PLPP3, SLMAP, SSPN, RGS2, SAMD9L, FILIP1, ADH1B, SNAP25, CPXM2, CYS1, HERC5, ATF3, GAS7, CNTN1, ELAVL4, MYOC, AHI1, RERGL, PER1, EBF1, USP18, CHRDL1, PDE1A, ABI3BP, FEZ1, RUFY2, ZEB2, PLIN1, SUPT20H, FGF7, PCOLCE2, BCHE, IFI44L, CCDC80, HBA1, FHL5, CASQ2, MUSTN1, IGSF10, SLC7A2, LRCH2, MAP2, HAND2, MFAP5, PMP22, GPRASP1, NAV1, PRIMA1, MGP, NBEA, CILP, EML1, PRPH, LDB2, RTN4, CALB2, HBA2, PI16, ISG15, SPARCL1, OLFM1, OLFML3, B3GNT7, ZBTB20, GHR, HSPB7, LMO3, C16orf89, ADIPOQ, NAP1L3, NRXN1, ITIH5, STEAP4, MAP1B, PLAT, TMEM100, ECRG4, TCEAL6, MMRN1, CTSG, NEXN, LOC728392, CCDC50, SCG2, SFRP2, CFH, CDH19, MEIS2, CAVIN2, LIFR, PTGS1, LRRN4CL, S1PR1, MAB21L2, MX1, SCRG1, IGFBP6, TAC1, SFRP1, SRPX, NKX2-3, FGF13, FLNC, TCEAL7, GALNT15, DTNA, RSPO2, PDE2A, DCLK1, MSRB3, MAMDC2, ECSCR, GSTM3, PTPRS, EMCN, ZBTB16, NPTX1, BHLHE41, SYNPO2, SASH1, MYOCD, FAM13C, SYNM, CXCL12, THSD7A, ITPR1, OGN, PPP1R12B, TGFBR3, AKAP12, ST3GAL4, PPP1R1A, CPED1, RIMKLB, DPT, RHOJ, NEFL, PCDH9, CADM3, ANKRD36, AMOTL1, THBS1, CLIP4, ANK2, RECK, STAB1, ADAMTS1, CLU, KIF26A, C1QTNF7, CDO1, AKT3, CLDN5, MMRN2, CLEC3B, C1QTNF3, CHRNA3, PRDM6, ARHGEF25, PEG3, NCAM1, AOC3, ATP1A2, GPX3, KRT24, MEIS1, MFAP4, IFIT3, HSPB8, TMTC1, FZD4, AFF3, RTN1, FMO2, PLN, PRELP, FRAS1, FBLN1, RERG, NAP1L5, LMOD1, EPHA3, RASL12, CFHR1, TNS2, CLDN11, PTGDS, FHL1, HERC6, BMERB1, RELN, INSL5, ABCA9, CP, CCN5, TSC22D3, CYP1B1, JAZF1, MPDZ, PRICKLE1, ZNF423, SLITRK3, LDB3, PTX3, CFD, CXCL13, FAM162B, DES, MRGPRF, ATP2B4, TMOD2, PIRT, LRRC17, CCDC69, CADM1, RUNX1T1, ACTG2, GATA2, THRB, MYL9, RGMA, SCNN1G, TENT5B, NLGN4X, KIAA0408, TCEAL3, CSRNP1, MAP4, COL14A1, PI15, ACKR1, ITGA7, MTCL3, IRAG1, KCTD12, AGTR1, NR2F2, CCL21, ADGRD1, PRKAA2, RBMS3, PTGIS, TSPYL5, NIBAN1, CEBPD, FLRT2, ANKRD36B, PDZRN4, OMD, GAP43, LIMS2, GPM6A, KCNAB1, PODN, EFS, PDGFRA, NFASC, PTPRM, SLIT3, AIF1L, PGM5, SEMA3G, EFEMP1, LGI1, PLP1, VIP, BNC2, FBLN5, CNRIP1, GYPC, TMEM47, PRPF38B, SHISA3, PTN, OSR2, DHX58, CNN1, SORBS1, KCNMB1, DIXDC1, EFHD1, PCDH7, TCEAL2, PDLIM3, L1CAM, CD36, SCGN, MASP1, UCHL1, ZFPM2, SNRPN, LEPR, DNAAF9, LAMA2, FBLN2, VEGFD, GLI3, BEX1, NFIC, FABP4, ADAMTSL3, CYYR1, COX7A1, FGFR1, XAF1, SYT11, TMEFF2, HOXB13, SERPINA3, APOD, RUFY3, RAI2, NEGR1, MUC12, RCAN2, DNER, PAMR1, TLL1, LYVE1, TAMALIN, AKR1C1, PHOX2B, IFIT1, DCN, SLIT2, FXYD6, RBPMS2, RSAD2, DDR2, HLF, RBM24, KLF2, PALMD, RSPO3, C7, DACT3, KCNN3, FDCSP, LRRFIP1, SGK1, TNS1, TEK, PRICKLE2, CLMP, ECM2, MX2, GFRA1, JAM3, ADGRL2, S100B, CLIP3, JAM2, GLDN

Column: 1476-4598-13-46-S1.xls-Tumor-like_DOWN-OLFM4
Caption: (DEG) between them. A total of 895 genes were differentially expressed at FDR < **1**  Additional file 1: Table S1List of DEG between adjacent and healthy mucosa  Click here for file
Genes (21): HOXB6, POPDC3, AGMO, SPAG9, GMFB, GDPD1, GSTT1, DEFA5, NETO2, SPINK4, LY96, REG4, L1TD1, CLC, ATP5MK, RSRP1, PRAP1, CYP2B6, GPR160, SERPINA1, IGFBP2

Column: 1476-4598-13-46-S1.xls-Trend_DOWN-MB
Caption: (DEG) between them. A total of 895 genes were differentially expressed at FDR < **1**  Additional file 1: Table S1List of DEG between adjacent and healthy mucosa  Click here for file
Genes (60): SLC23A3, GSTA1, TDP2, GPR34, FGFR2, HPGD, ETNK1, NLN, EVI2A, GBA3, IGK, ANPEP, HINT1, BMAL1, PANK3, SLC3A1, HAPLN1, SLC37A2, NEUROD1, HEPACAM2, SLC51A, CLCA1, XCL2, SLC16A1, TRHDE, NDRG1, SLC4A10, MEP1B, SPINK2, ADAMDEC1, DNAI4, AXDND1, JCHAIN, UGT2A3, HSD3B2, LRRC31, PBLD, NTN3, CCL13, NR1H4, SLC25A24, ABHD5, ITLN1, SFXN1, IGL, NXPE2, RAB6B, CYP2C18, MS4A8, CELA3A, DEFB1, PTPRR, CELA3B, XCL1, CCNG2, MESP1, KLK1, NIPSNAP3A, SLC38A4, GRAMD1C

Column: 1476-4598-13-46-S1.xls-Adjacent-specific_DOWN-REG1A
Caption: (DEG) between them. A total of 895 genes were differentially expressed at FDR < **1**  Additional file 1: Table S1List of DEG between adjacent and healthy mucosa  Click here for file
Genes (9): ALDOB, HMMR, EIF4A2, MAD2L1, PITX2, LYPLA1, FAM3B, DEFA6, APOBEC1
